Paper: PMC4384763
Source: Rummagene, which extracts columns of genes from supplementary tables. Genes are given as human symbols even where the study used another organism, and not in the table's order.

Column: cin-suppl.2-2015-057.nxml--GENES
Caption: some SNP clusters get a significant boost after integrating the topological information of SAN (**Table 4**)  The Reranking of top10 SNP clusters of the AMD GWAS datasetCFHR3, CFHBHLHE41, SSPNSGCDVAC14TRPC4CDH18TCF7L2C2ORF88, PMS1SGCZANKS1B
Genes (7): TRPC4, SGCZ, CDH18, TCF7L2, SGCD, ANKS1B, VAC14
